Paper: PMC11324722
Gene lists read by software from the paper's tables and supplementary files (Rummagene). Names were converted to human gene symbols, whatever the organism studied; row order is not kept.

Column: 41598_2024_Article_68990.nxml-Table_1-Samples_Group
Genes (5): SP6, SP3, SP5, SP2, SP4

Column: 41598_2024_68990_MOESM1_ESM.pdf-4-Samples_1
Genes (9): SP3, SP8, SP7, SP2, SP6, SP5, SP9, SP1, SP4
